Paper: PMC8870622
Gene lists read by software from the paper's tables and supplementary files (Rummagene). Names were converted to human gene symbols, whatever the organism studied; row order is not kept.

Column: Table_1.DOCX-0-Candidate_genes
Caption: (GWAS) (Ellinghaus et al., 2020; Hu J. et al., 2020; Pairo-Castineira et al., 2021). **Supplementary File**  Click here for additional data file
Genes (28): ABO ACE2 ADAM17 BID C1QB CD19 CD55 CD80 DPP7 FABP4 FURIN GOLGA3 H3-3B HLA-DPA1 HMX2 IL13 IRF3 JAK2 KLF6 NOA1 PEDS1-UBE2V1 S100A8 SAT1 SPP1 STAT1 TBK1 TLR3 UNC93B1
